Paper: PMC8717967
Source: Rummagene, which extracts columns of genes from supplementary tables. Genes are given as human symbols even where the study used another organism, and not in the table's order.

Column: pone.0260841.s012.xlsx-data3-sig_E1_vs_GFP-Gene_Symbol; pone.0260841.s006.xlsx-data3-sig_E1_vs_GFP-Gene_Symbol
Caption: (XLSX)  Click here for additional data file
Genes (313): FHIT, ARHGAP32, BTRC, CFAP69, C6orf52, HSPA6, HBEGF, PABPC4L, SIK3, MTMR3, SGPP2, SLC6A9, VCX3A, CHD9, NPC1L1, TCEAL7, NPTX2, TMEM259, UQCRB, FIRRM, H1-0, SLC7A9, WNK4, NPTX1, CEL, HBA2, APOC1, ZNF778, RASL11B, IQCN, RPS17, ZNF548, COX20, RPL10A, ASCC1, NDUFA3, FANCG, RSBN1, H4C5, KIF20A, MSH5, PPARGC1A, BHLHE40, RNF213, UST, ZNF473, TMEM169, PSD3, ERC2, JARID2, LTA, RGS2, PTH2, ACTA1, SFMBT2, FOSB, RAD51D, MBNL1, FOXO3, TMEM198, CDK2AP2, SPEN, RPS24, PLAT, ZNF256, PKNOX1, C1orf116, CTH, MECOM, RPL36A, ZNF343, PGK1, NCOA1, MAPK10, ATXN7L2, BCL7C, ELAPOR1, KLHL9, GADD45B, TULP4, CX3CR1, THADA, NME1-NME2, C9orf152, PCNX1, TAF7L, PHF21A, RPL34, ATF6, CAVIN1, RPL29, HAS3, SBSN, MYC, PRPH, LIN28B, SGK1, KLF9, GRIN2C, ZNF212, CMTM1, MEIS2, RASD2, ADGRL2, FSCN1, SLC11A2, SOX8, SSBP2, BCL2, GPX8, ZNF350, RPL26, BSN, TUG1, KRT17, BNIPL, KLF6, SCO2, ZSCAN5A, ISG20, EYA3, HES5, BACH2, VCX, ZNF407, ARID4B, E2F2, FAM174C, CD14, ATG7, BAIAP2L2, BBX, CALCB, TENT5C, VCX3B, BIRC5, ABCF2, ROR1, TLE4, PLK2, TUBB2A, DDX39A, BEX3, ADM2, UVRAG, ARID5B, GAL, ALDH3A1, ZNF296, INVS, SPANXB1, H2BC5, NMB, NFKB1, CCDC50, ITGB2, RSRP1, PSMD10, DENND1B, NUPR1, VASN, KCNJ8, PLK5, GDF15, PCK2, MAGT1, BEST1, EIF5, PYROXD2, MYH3, NFIB, NHERF1, EVA1A, AHNAK2, BAZ2B, FBXO8, SLC38A1, COX7B, RPL21, C1orf162, RIMKLB, MAP2K5, METRNL, FGFR3, WDR7, ZNF583, LPP, KISS1R, PHPT1, FAF1, RBM18, KDM6A, PCNX2, GRB10, ANKRD11, NFKBIA, CDKN2D, TCP1, IFI27, INSM2, DCAF5, HSPA2, NSMCE2, RPL23, TBC1D3F, EGR1, TMEM107, GSTM3, RAB9A, KANSL1, CD247, CNOT4, SCMH1, COMMD9, CDK5R1, RARB, ZSCAN26, DNAJB12, SLC2A5, MID1, BARD1, ALDOC, MRTFA, SLC9A1, TP53INP2, PBX3, TCF12, KRTDAP, TMEM31, ICAM3, RASD1, DDIT4, LHX3, TMEM74B, TELO2, TNFRSF10D, JMJD1C, ASNS, KDELR3, BAX, RPS28, RPL9, FNDC3B, HILPDA, EOMES, TSC22D3, CREB5, SERTAD1, TCEAL9, FBXW7, SIRT4, ZBTB20, HEY1, GMDS, SATB2, SASS6, DDX10, H4C2, CACYBP, CARS1, LONP1, REM2, ASAP1, GFPT2, TUBB3, KLF12, PIM2, KRTAP19-1, UBE2E2, LEFTY1, BTN2A2, SSH2, GPI, GPX3, ZNF326, MT1A, WDR33, NIBAN1, SYBU, BCL11A, PBX1, EXT1, SERF2, DDN, MINDY3, MLLT10, VPREB3, RPL6, MYBPHL, RAPGEF6, THBS4, ZNF268, DIAPH3, BCAS3, RPS15, CDKAL1, GPR83, MIDN, LGALS1, DOCK3, HOXD1, APOBEC3H, F8A1, RBM20, RPL14, INHBE, SOD2, MOBP, TRAK2, DOK1, GABPA, WWP2, PTH1R

Column: pone.0260841.s012.xlsx-gomap_genes-OutID; pone.0260841.s006.xlsx-gomap_genes-OutID
Caption: (XLSX)  Click here for additional data file
Genes (306): DDX10, ZNF407, E2F2, BCL11A, ELAPOR1, ZNF343, GAL, RARB, FHIT, WNK4, CD247, NPTX1, ZNF256, TUBB3, TEX19, FAF1, RPL10A, RASD1, BCL7C, PRPH, TCEAL9, BBX, BARD1, FNDC3B, MOBP, THADA, CCDC50, CHD9, MECOM, YJU2, ZNF548, KIF20A, PCK2, MAPK10, TMEM107, JMJD1C, BCL2, PYROXD2, SBSN, LEFTY1, KANSL1, HSPA2, KLF12, ZNF350, ZNF583, SLC7A9, ARID4B, VPREB3, KISS1R, HSPA6, CD14, ICAM3, RASD2, DDN, NFKBIA, CACYBP, LIN28B, ANKRD11, H2BC5, TNFRSF10D, TULP4, BIRC5, FSCN1, RPS17, MRTFA, H1-0, ATF6, PHPT1, GADD45B, KCNJ8, RPL26, BAX, FOSB, SPEN, MID1, ZNF778, BTN2A2, TP53INP2, PPARGC1A, LGALS1, UQCRB, TAF7L, CCNJL, DDX39A, LTA, NSMCE2, CARS1, FANCG, VCX, APOC1, RAPGEF6, GPR83, CNOT4, FBXO8, APOBEC3H, NPC1L1, TCEAL7, SASS6, RPL9, CDKAL1, PIM2, DOCK3, KRTAP19-1, TMEM31, SCMH1, GFPT2, GMDS, ERC2, HBA2, LPP, AHNAK2, RPL6, SCO2, GPX8, SSH2, BAZ2B, PLK5, GRIN2C, SOD2, RPL29, ASNS, TRAK2, TUBB2A, LONP1, SIRT4, SGPP2, TMEM198, PBX1, RPL21, KLF9, GABPA, INVS, EVA1A, INSM2, RAB9A, RAD51D, VASN, TBC1D3, BNIPL, NUPR1, MT1A, HEY1, RASL11B, TENT5C, PCNX1, SFMBT2, KLHL9, IQCN, BEST1, DCAF5, SIK3, CDKN2D, TMEM169, ITGB2, NFIB, MIDN, RSRP1, HES5, BAIAP2L2, NHERF1, RPL34, UBE2E2, VCX3B, SLC6A9, NCOA1, ABCF2, MYC, CAVIN1, REM2, HAS3, PLAT, PTH1R, NME1-NME2, PKNOX1, NDUFA3, GDF15, ZNF212, BEX3, KRTDAP, GSTM3, EOMES, SGK1, RBM18, MSH5, TMEM259, HOXD1, BACH2, RPL14, ZNF296, MTMR3, F8A1, GPI, DDIT4, GPX3, ADGRL2, RBM20, TENM3, PBX3, CTH, ZNF473, RPS28, WWP2, THBS4, ZBTB20, NIBAN1, EXT1, KLF6, BSN, SLC9A1, ZNF326, SLC11A2, ACTA1, RPL36A, UVRAG, PSD3, NPTX2, ADM2, MEIS2, ARID5B, MBNL1, METRNL, PABPC4L, ZNF268, RPL23, SLC2A5, SLC38A1, PSMD10, ATG7, ASCC1, FGFR3, RGS2, PGK1, BHLHE40, TMEM74B, MAP2K5, SOX8, PTH2, TSC22D3, PHF21A, BTRC, FBXW7, SATB2, ARHGAP32, SPANXB1, HBEGF, DIAPH3, TLE4, GRB10, VCX3A, SYBU, MYH3, CDK5R1, SERF2, MINDY3, HILPDA, EYA3, WDR33, KDELR3, ISG20, NMB, PCNX2, DOK1, NFKB1, KRT17, COX20, DNAJB12, MYBPHL, UST, ZSCAN5A, RIMKLB, KDM6A, SERTAD1, COMMD9, SSBP2, JARID2, TELO2, FAM90A22, RSBN1, EIF5, FAM174C, PLK2, BCAS3, ASAP1, TCP1, EGR1, MAGT1, CMTM1, IFI27, RPS24, WDR7, C1orf162, MLLT10, CEL, COX7B, CALCB, CREB5, FOXO3, ALDH3A1, ZSCAN26, RPS15, CX3CR1, ROR1, LHX3, ALDOC, TCF12, INHBE

Column: pone.0260841.s012.xlsx-kegg_genes-Gene_Symbol; pone.0260841.s006.xlsx-kegg_genes-Gene_Symbol
Caption: (XLSX)  Click here for additional data file
Genes (137): KCNJ8, GPX3, RASD1, RPL21, EIF5, BHLHE40, RARB, RPL26, TELO2, PCK2, GPI, MAPK10, UBE2E2, RPL29, KISS1R, FOXO3, FSCN1, HBA2, HSPA2, UST, CD247, UQCRB, NDUFA3, RAPGEF6, BTRC, KDM6A, GFPT2, MYH3, FHIT, RPS17, TUBB2A, EGR1, SGK1, ITGB2, LEFTY1, PSD3, SLC11A2, PBX3, HBEGF, NPC1L1, H4C5, GPX8, MECOM, PRPH, CTH, RAD51D, NME1-NME2, RPL36A, CREB5, RPL14, INHBE, ATF6, PBX1, JMJD1C, COX7B, CDKN2D, BCL2, CACYBP, SLC2A5, FGFR3, JARID2, CARS1, BIRC5, RIMKLB, ATG7, CEL, PLK2, CX3CR1, GSTM3, LTA, FANCG, ASAP1, RPL23, SLC9A1, SSH2, NFKBIA, PLAT, CDK5R1, RAB9A, GADD45B, NCOA1, MID1, FBXW7, GPR83, DIAPH3, FOSB, DNAJB12, GMDS, CNOT4, PGK1, HSPA6, E2F2, EXT1, CD14, PIM2, SCO2, RPL10A, ALDH3A1, PPARGC1A, MT1A, RPS24, HES5, DDIT4, TUBB3, SGPP2, BAX, RPL6, KDELR3, THBS4, RPS15, RPS28, MYC, TAF7L, RPL9, GRIN2C, RPL34, MAP2K5, ICAM3, H2BC5, NFKB1, WWP2, NUPR1, H4C2, SOD2, PTH1R, SLC38A1, ALDOC, PABPC4L, TRAK2, WDR33, BEX3, TNFRSF10D, SLC7A9, DOK1, KLHL9, ASNS, RGS2
